Paper: PMC5037364
Gene lists read by software from the paper's tables and supplementary files (Rummagene). Names were converted to human gene symbols, whatever the organism studied; row order is not kept.

Column: srep33435.nxml--Gene
Caption: of these genes (12/18) have a known connection to EMT, which we summarised in **Table 4**  Connection of 18 validated genes, which are associated with lymph node metastasis, to epithelial-mesenchymal transition (EMT)GREB1RBSM3MMEPLSCR4IGSF10LIFRIL20RACD36LRRC17AGR3RELNCDCA2MMP16SVEP1ITIH5MEG3TSHZ2
Genes (15): LIFR, AGR3, LRRC17, MMP16, PLSCR4, ITIH5, SVEP1, RELN, GREB1, MME, CD36, TSHZ2, IGSF10, CDCA2, IL20RA
